Paper: PMC11018845
Gene lists read by software from the paper's tables and supplementary files (Rummagene). Names were converted to human gene symbols, whatever the organism studied; row order is not kept.

Column: 41598_2024_Article_59293.nxml-Table_2-Gene_name; 41598_2024_Article_59293.nxml-Table_2-Ensembl_ID
Genes (8): ELN, KANK4, KRT6A, OPCML, PTPRD, S100A7, S100A8, TNXB

Column: 41598_2024_59293_MOESM4_ESM.docx-1-Target_gene
Genes (10): ACTA2, COL1A2, KANK4, KRT6A, OPCML, PTPRD, S100A7, S100A8, TAGLN, TNXB

Column: 41598_2024_59293_MOESM4_ESM.docx-2-; 41598_2024_59293_MOESM4_ESM.docx-2-1
Genes (28): AKR1B10, BMPR1B, CLCNKB, CLDN11, COL11A1, DKK1, DLX2, EDIL3, GRP, GSTM5, KANK4, LMO3, LYPD1, MATN4, MMP1, NHLH1, OPCML, PCSK1N, PTPRD, RUNX2, S100A7, S100A7A, S100A9, SALL1, SLC24A2, TNFSF4, TOX3, ZBTB16
